Paper: PMC3033602
Gene lists read by software from the paper's tables and supplementary files (Rummagene). Names were converted to human gene symbols, whatever the organism studied; row order is not kept.

Column: v1.xml-Table_4-Gene_Name_1
Genes (30): ACVR1B, ACVR1C, AKT1, AKT2, APC, AXIN2, BIRC5, CASP9, DVL3, FOS, FZD1, FZD3, FZD4, FZD6, FZD7, FZD9, KRAS, MET, MSH6, MYC, PIK3R2, RAC1, RAC2, RAC3, SOS1, SOS2, TCF7L1, TGFB1, TGFB3, TP53

Column: v1.xml-Table_4-Gene_Name_2
Genes (29): ACVR1B, AKT1, AKT2, AKT3, APC, AXIN2, BIRC5, DCC, DVL3, EGFR, FZD1, FZD4, FZD6, FZD7, MAP2K1, MAPK10, MSH2, MSH6, PDGFRB, PIK3CB, PIK3CD, PIK3R1, PIK3R5, RAC3, SMAD2, TCF7, TCF7L2, TGFBR1, TP53
